Paper: PMC12611789
Source: Rummagene, which extracts columns of genes from supplementary tables. Genes are given as human symbols even where the study used another organism, and not in the table's order.

Column: 41586_2025_9520_MOESM7_ESM.xls-ExN_Control_vs_LoF_KL_clusters-description
Genes (268): ACLY, ACSS2, ADSS2, AKT3, ALDH9A1, ANAPC1, ANAPC2, ANAPC4, ANAPC5, AP2A1, AP2B1, APC, ARID4B, ATF2, ATM, ATP5F1B, ATP5F1C, ATP5F1D, ATP5MC2, ATP5MG, ATP5PB, ATP5PO, ATR, ATRX, B9D1, BARD1, BBS4, BCL2, BID, BIRC2, BRCC3, BRIP1, C1S, C2, C5AR1, CASK, CASP3, CASP9, CCKBR, CDC27, CDC7, CDK5, CEP162, CEP192, CEP63, CILK1, CLU, COX11, COX17, COX4I1, COX5A, COX5B, COX6A1, COX6B1, COX6C, COX7A2, COX7A2L, COX7B, COXFA4, CSNK2B, CTNNB1, DDB2, DHFR, DHTKD1, DNMT1, E2F5, ECT2, EGR1, ERBIN, ESR2, ESRRA, FANCA, FANCI, FASN, FBN1, FGF5, FGF9, FH, GABBR1, GABBR2, GABRA1, GABRA2, GABRA5, GABRB3, GABRD, GABRG1, GABRG2, GABRG3, H2AZ1, HERC2, HMGCS1, HNMT, HRK, IDH1, IFT122, IFT46, IFT56, IFT88, IKBKB, JPT1, KIAA0753, KIF20B, KLKB1, KMT2C, LDLR, LIN9, LIPE, LMAN1, LTBP1, LZTFL1, MACROH2A2, MAD1L1, MAP3K14, MAPK14, MAPK3, MAT2A, MAT2B, MAX, MCM4, MCM6, MCPH1, MDM2, MRE11, MSH6, MTHFD1, MTHFS, MXD1, NADK, NAIP, NBN, NCOA1, NCOR1, NDUFA10, NDUFA11, NDUFA2, NDUFA3, NDUFA5, NDUFA6, NDUFA9, NDUFB1, NDUFB10, NDUFB4, NDUFB8, NDUFB9, NDUFC1, NDUFC2, NDUFS3, NDUFS4, NDUFS7, NDUFS8, NDUFV2, NMNAT1, NPAT, NPY1R, NR1H3, NUP107, OPRD1, OPRL1, ORC2, ORC5, ORC6, PALB2, PBX1, PDHX, PIK3CD, POLA1, POLA2, POLE2, POLK, PPARD, PRKAB2, PRKAG1, PRKDC, PSMA2, PSMA5, PSMA6, PSMA7, PSMB1, PSMB2, PSMB3, PSMB5, PSMB7, PSMC1, PSMC2, PSMC3, PSMC4, PSMC5, PSMC6, PSMD1, PSMD11, PSMD12, PSMD13, PSMD14, PSMD3, PSMD4, PSMD5, PSMD6, PTEN, PTRH2, RAB23, RAD21, RAD50, RAD52, RARA, RARB, RBL2, RBX1, RECQL, RFC1, RFC3, RIF1, RNF168, RNF19A, RNF20, RNF216, RPA2, RPGRIP1L, RPS6KB2, RRM1, RUVBL1, SAT1, SCO1, SDHC, SESN1, SIRT1, SIRT4, SIRT5, SIRT6, SIRT7, SKP1, SLC25A27, SLC25A6, SLC6A11, SMAD2, SMAD4, SMARCC2, SMARCE1, SMC1A, SMC2, SMC3, SOS1, SOS2, SREBF1, SREBF2, STAG1, SUCLA2, SUCLG1, TDP1, TET1, TET2, TFDP2, TGFB2, TLK1, TLK2, TOLLIP, TOP3A, TOPBP1, TRAF3, TRIM28, TUBB, TXNDC15, UBB, UBC, UQCR10, USP1, WDR35, WNT2B, WRN

Column: 41586_2025_9520_MOESM9_ESM.xls-WT_vs_pGlu50fs_KL_clusters-description
Genes (356): AADAT, ABCB1, ABCD2, ACLY, AKT1, AMIGO2, ATF4, ATP5F1A, ATP5F1E, ATP5IF1, ATP5MC1, ATP5MC2, ATP5MC3, ATP5ME, ATP5MF, ATP5MG, ATP5PB, ATP5PD, ATP5PF, ATP5PO, ATP6AP2, BID, CASP3, CAT, CBR3, CCL2, CDH10, CDH12, CDH18, CDH6, CDH7, CDH8, CDH9, CNTFR, COA1, COX4I1, COX5A, COX5B, COX6A1, COX6B1, COX6C, COX7A2, COX7A2L, COX7B, COX7C, COX8A, COXFA4, CPT2, CREB1, CUL4A, CYCS, CYP1B1, CYP4A11, CYP51A1, DDB1, DDC, DDIT3, DHCR24, DHCR7, DMAC2, DNAJB1, DNAJC15, DNER, EBF1, ECSIT, EEF1A1, EEF1B2, EEF1D, EIF2S2, EIF3D, EIF3E, EIF3F, EIF3H, EIF3I, EIF3J, EIF4A2, EIF5, EIF5B, EIF6, EPHA3, ERN1, FAU, FDFT1, FDPS, FGD4, FGFR1, FKBP5, FLT3, FLT4, FOXO1, FRZB, FZD1, GCC1, GCLM, GSK3B, HIF1A, HLA-A, HMGCR, HMGCS1, IDI1, INSIG1, INSIG2, INSR, IRS4, ITGA6, ITGAV, ITGB1, ITGB8, KEAP1, KIT, KLF7, KRAS, LATS1, LDLR, LIPE, LMNA, LPIN1, LPL, LRRC8A, LSS, MAFF, MAFG, MAPK8, MBP, MBTPS2, ME1, MED15, MET, MFGE8, MSMO1, MSN, MST1, MVD, MVK, NAMPT, NCOR1, NCOR2, NDUFA1, NDUFA10, NDUFA11, NDUFA12, NDUFA13, NDUFA2, NDUFA3, NDUFA5, NDUFA6, NDUFA7, NDUFA8, NDUFAB1, NDUFAF1, NDUFAF2, NDUFAF6, NDUFB1, NDUFB10, NDUFB11, NDUFB2, NDUFB3, NDUFB4, NDUFB6, NDUFB7, NDUFB8, NDUFB9, NDUFC1, NDUFC2, NDUFS3, NDUFS4, NDUFS5, NDUFS6, NDUFS8, NDUFV2, NDUFV3, NF2, NFE2L2, NGFR, NR3C1, NRAS, NRG1, NRIP1, NSDHL, NUBPL, PABPC1, PAK1, PAK5, PCK2, PDGFB, PIK3CA, PLCB4, PNPLA3, POLK, PPARD, PPP1CB, PPP1R12A, PRKAB1, PRKACB, PRKAR1A, PSMA1, PSMA3, PSMA4, PSMA5, PSMA6, PSMA7, PSMB1, PSMB2, PSMB3, PSMB4, PSMB5, PSMB6, PSMB7, PSMC1, PSMC2, PSMC3, PSMC5, PSMC6, PSMD13, PSMD6, PSMD7, PSMD8, PSME1, PSME2, RAC1, RARA, RB1, RBL2, RPL10, RPL10A, RPL11, RPL12, RPL13, RPL13A, RPL14, RPL15, RPL17, RPL18, RPL18A, RPL19, RPL21, RPL22, RPL23, RPL23A, RPL24, RPL26, RPL27, RPL27A, RPL28, RPL29, RPL3, RPL30, RPL31, RPL32, RPL34, RPL35, RPL35A, RPL36, RPL37, RPL37A, RPL38, RPL39, RPL4, RPL41, RPL5, RPL6, RPL7, RPL7A, RPL8, RPL9, RPLP0, RPLP1, RPLP2, RPS10, RPS11, RPS12, RPS13, RPS14, RPS15, RPS15A, RPS16, RPS17, RPS18, RPS19, RPS2, RPS20, RPS21, RPS23, RPS24, RPS25, RPS27, RPS27A, RPS28, RPS29, RPS3, RPS3A, RPS4X, RPS5, RPS6, RPS8, RPSA, RXRG, SC5D, SCD, SCO1, SDHB, SEC23A, SEC23B, SEC24B, SEC24D, SEC31A, SIRT1, SLC19A2, SLC25A4, SLC25A5, SLC26A2, SLC27A1, SLC2A13, SLC2A6, SLC39A10, SLC39A13, SLC39A14, SLC39A7, SLC5A7, SLC6A1, SLC6A11, SLC6A17, SLC7A5, SLCO2B1, SMARCA1, SQLE, SREBF1, SREBF2, STAT2, STAT3, STOM, TGFBR3, TMEM126B, TMEM186, TMEM70, TRIB3, TSC22D3, TXNRD3, UBA52, UBB, UBC, UBE2B, UBE2D1, UCHL1, UCHL3, UQCR10, UQCR11, UQCRB, UQCRC2, UQCRFS1, UQCRH, UQCRHL, UQCRQ, VGLL4, WWTR1, ZMPSTE24

Column: 41586_2025_9520_MOESM9_ESM.xls-WT_vs_pTyr622__KL_clusters-description
Genes (334): AADAT, ABCB1, ABCC5, ACAA1, ACADL, ACKR3, ACLY, ACOX3, ACSL3, ADORA1, AKT1, ALPL, AMIGO2, ATF4, ATP5F1A, ATP5F1B, ATP5F1C, ATP5IF1, ATP5MC1, ATP5MC2, ATP5MC3, ATP5ME, ATP5MF, ATP5MG, ATP5PB, ATP5PD, ATP5PF, ATP5PO, ATP6AP2, BID, BMP7, CACNA1I, CASP3, CAT, CBR3, CCL2, CCNH, CDK7, COA1, COX4I1, COX5A, COX5B, COX6A1, COX6B1, COX6C, COX7A2, COX7A2L, COX7B, COX7C, COX8A, COXFA4, CPT1C, CPT2, CST3, CTNNB1, CUL1, CYB5B, CYB5R3, CYCS, CYP1B1, CYP27A1, CYP2S1, CYP46A1, CYP4A11, CYP4V2, CYP4X1, CYP51A1, DDC, DDIT3, DHCR24, DHCR7, DKK1, DLAT, DMAC1, DNAJB1, DNAJC15, DNER, DRD2, EPHA3, ETNK2, FABP3, FADS2, FAU, FDFT1, FDPS, FKBP5, FOS, FOXO1, FOXRED1, GCC1, GPX3, GSK3B, GTF2A2, GTF2B, GTF2F2, HBEGF, HCRTR1, HCRTR2, HMGCR, HMGCS1, IDI1, INSIG1, INSIG2, IRS2, JUN, JUNB, KEAP1, KLF4, LDLR, LPIN1, LPL, LRRC8A, LSS, MAFF, MAFG, MAPK8, ME1, MED15, MNAT1, MSMO1, MVD, MVK, MYC, NDUFA1, NDUFA10, NDUFA11, NDUFA12, NDUFA13, NDUFA2, NDUFA3, NDUFA5, NDUFA6, NDUFA8, NDUFAB1, NDUFAF1, NDUFAF2, NDUFAF3, NDUFAF4, NDUFAF6, NDUFB1, NDUFB10, NDUFB11, NDUFB2, NDUFB3, NDUFB4, NDUFB6, NDUFB7, NDUFB8, NDUFB9, NDUFC1, NDUFC2, NDUFS3, NDUFS4, NDUFS5, NDUFS6, NDUFV3, NFE2L2, NOTCH4, NR1H2, NR1H3, NR3C1, NRG1, NRIP1, NSDHL, NUBPL, PCK2, PDGFB, PER3, PLTP, POLR1E, POLR2G, POLR2H, POLR2I, POLR2J, POLR2K, POLR3D, POLR3K, POR, PPARD, PSMA1, PSMA3, PSMA4, PSMA5, PSMA6, PSMA7, PSMB1, PSMB2, PSMB3, PSMB5, PSMB6, PSMB7, PSMC2, PSMC3, PSMC6, PSMD13, PSMD6, PSMD7, PSMD8, PSME1, PSME2, RAC1, RBP4, RPL10, RPL10A, RPL11, RPL12, RPL13, RPL13A, RPL14, RPL15, RPL17, RPL18, RPL18A, RPL19, RPL21, RPL22, RPL23, RPL23A, RPL24, RPL26, RPL27, RPL27A, RPL28, RPL29, RPL3, RPL30, RPL31, RPL32, RPL34, RPL35, RPL35A, RPL36, RPL37, RPL37A, RPL38, RPL39, RPL4, RPL41, RPL5, RPL6, RPL7, RPL7A, RPL8, RPL9, RPLP0, RPLP1, RPLP2, RPS10, RPS11, RPS12, RPS13, RPS14, RPS15, RPS15A, RPS16, RPS17, RPS18, RPS19, RPS2, RPS20, RPS21, RPS23, RPS24, RPS25, RPS26, RPS27, RPS27A, RPS28, RPS29, RPS3, RPS3A, RPS4X, RPS5, RPS6, RPS6KA3, RPS8, RPS9, RPSA, RXRG, SC5D, SCARB1, SCD, SCO1, SDHB, SDHC, SEC23B, SEC24D, SLC19A2, SLC25A14, SLC25A4, SLC25A5, SLC29A1, SLC2A13, SLC2A3, SLC2A6, SLC2A8, SLC39A13, SLC39A14, SLC39A7, SLC5A7, SLC6A1, SLC6A11, SLC6A17, SLC7A5, SLCO2B1, SMARCA1, SQLE, SQSTM1, SREBF1, STAT3, STOM, TAF12, TAF9, TGFBR3, TH, TIMMDC1, TMEM126B, TMEM186, TMEM70, TSC22D3, UBA52, UBE2B, UBE2D1, UBE2D3, UCHL1, UQCR10, UQCR11, UQCRB, UQCRC2, UQCRFS1, UQCRH, UQCRHL, UQCRQ, UTS2

Column: 41586_2025_9520_MOESM9_ESM.xls-H20_vs_choline_KL_cluster-description
Genes (313): ABAT, ADORA1, ADRA1D, AKT1, AKT3, ALDH9A1, AP2A1, AP2A2, ARHGEF7, ATP5F1A, ATP5F1C, ATP5IF1, ATP5MC1, ATP5ME, ATP5MF, ATP5MG, ATP5PB, ATP5PD, ATP5PF, ATP5PO, ATP6AP2, BID, BRAF, CAPN1, CAPN10, CAPN2, CAPNS1, CASP3, CAV2, CCNH, CDK2, CDK7, CDT1, COA1, COX4I1, COX5A, COX5B, COX6A1, COX7A2, COX7A2L, COX7B, COXFA4, CRABP1, CRABP2, CRK, CTNNB1, CXCR4, CYC1, CYP26A1, CYP51A1, DDIT3, DHCR7, DHRS3, DMAC2, DRD2, DRD5, DVL3, ECSIT, ERCC3, F2R, FAU, FN1, FOXRED1, FZD3, FZD5, FZD6, FZD7, FZD9, GABBR1, GABRA2, GABRA3, GABRA5, GABRB1, GABRB2, GABRB3, GABRE, GABRG1, GABRG2, GABRG3, GABRQ, GAD1, GIT2, GMNN, GPHN, GPR27, GPR3, GPR45, GPR68, GPR83, GRB2, GTF2A2, GTF2E2, GTF2H1, GTF2H2, HCRTR1, HCRTR2, HMGCR, HRAS, HTR2C, HTR6, HTR7, IDI1, INSR, ITGA1, ITGA2B, ITGA6, ITGA9, ITGAV, ITGB1, ITGB8, JUN, KRAS, LPL, LRP6, LSS, MAP2K1, MAP2K3, MAP2K5, MAP2K6, MAPK1, MAPK10, MAPK11, MAPK12, MAPK13, MAPK14, MAPK4, MAPK6, MAPK8, MAPK9, MCM7, MRPL19, MVD, NDUFA1, NDUFA10, NDUFA11, NDUFA12, NDUFA13, NDUFA2, NDUFA5, NDUFA6, NDUFA8, NDUFAB1, NDUFAF1, NDUFAF2, NDUFAF3, NDUFAF4, NDUFAF6, NDUFB10, NDUFB11, NDUFB2, NDUFB3, NDUFB4, NDUFB5, NDUFB6, NDUFB7, NDUFB8, NDUFB9, NDUFC1, NDUFC2, NDUFS2, NDUFS3, NDUFS4, NDUFS5, NDUFS6, NDUFV1, NPY1R, NPY5R, NR1H3, NRAS, OPN3, OPRK1, ORC3, ORC4, ORC5, ORC6, PAK1, PAK3, PAK4, PCNA, PIK3CA, PIK3R1, POLD2, POLD3, POLR1E, POLR2C, POLR2E, POLR2G, POLR2H, POLR2I, POLR2J, POLR2K, POLR3D, POLR3H, POLR3K, PRIM1, PRKAB1, PRLHR, PSMA1, PSMA3, PSMA4, PSMA5, PSMA6, PSMB1, PSMB10, PSMB2, PSMB3, PSMB4, PSMB5, PSMB6, PSMB7, PSMC1, PSMC2, PSMC3, PSMC4, PSMC5, PSMD10, PSMD11, PSMD13, PSMD4, PSMD6, PSMD7, PSMD8, PSMD9, PTGER3, PTK2, RAF1, RAP1A, RAPGEF1, RBP1, RBP4, RFC2, RFC3, RFC4, RHOA, RPA2, RPL10A, RPL11, RPL17, RPL18A, RPL19, RPL21, RPL23A, RPL26, RPL27, RPL29, RPL3, RPL31, RPL34, RPL35, RPL36A, RPL38, RPL4, RPL41, RPL5, RPL6, RPL7, RPL9, RPS14, RPS15, RPS16, RPS17, RPS18, RPS19, RPS24, RPS25, RPS3, RPS4X, RPS5, RPS6, RPS6KA3, RPS6KB2, RPS8, RPS9, RXRA, RXRG, SC5D, SCARB1, SDHA, SDHB, SDHC, SDHD, SHC3, SLC25A14, SLC25A4, SLC6A1, SLC6A11, SOS1, SQLE, SRC, SSTR2, SURF1, TAF12, TAF9, TBP, TIMMDC1, TMEM126B, TMEM186, TMEM70, TNS1, UBE2B, UQCR10, UQCR11, UQCRC1, UQCRFS1, UQCRH, UQCRHL, VAV2, VCL, WNT10B, WNT4, WNT5A, XBP1, ZYX
